Paper: PMC10187275 (part 3 of 3)
Source: Rummagene, which extracts columns of genes from supplementary tables. Genes are given as human symbols even where the study used another organism, and not in the table's order.

Column: media-1.xlsx-Table_6_Santaguida_et_al_DEG-ext_gene
Genes (605): BCAM, SLC35B4, SDC1, ABR, MIF, DENND5A, DUSP5, RBM15B, RPS6, TOP2A, TK1, BNIP3, IQGAP3, CORO2B, IL1B, HERC4, LMNB2, SLC7A1, TYMS, TNFRSF10D, SAT1, PNPLA2, WLS, CREBBP, PSAT1, RPL7A, RPL31, PIH1D1, RPL10A, ANP32E, SSRP1, ITGA7, NDUFB4, MVP, RPS11, ECT2, RPL13A, ENO1, ATP8B1, SPG11, SERPINE2, PFN1, GADD45B, RPS9, CMTM3, FGF2, RPS6KA2, RPS3, BIRC5, CLIC4, OXTR, RPL36A, STMN1, HIF1A, ENO2, MTCL1, RETSAT, PLAT, POM121C, SCARA3, RPL22L1, MAP1A, NEDD4L, RPL3, SLC29A1, MYH10, LIF, IFFO2, DEPDC1, CEP55, TRAM1, H1-10, SAMD4A, REEP3, SEMA6B, ANPEP, ASPM, GREM1, NUDT4, KHDRBS1, ANK2, RBBP4, PPFIBP1, RPS3A, ACTB, RPL14, MCM7, NEGR1, PIP5K1C, KIAA1217, MAP9, SMAD3, RPS2, MEST, MTHFD2, CAV1, NUPR1, LDHA, SGMS2, RPS13, PTP4A1, AMIGO2, DGCR8, RPSA, EEF1A1, HMGB1, CPA4, MICA, RPL18A, ANP32B, IRS2, TIMP3, RND3, SRSF7, CELSR2, BNIP3L, MYO5A, CCNB1, KIF20A, KIF20B, ZZEF1, NBR1, S100A10, CDK2, UBE2S, NIBAN2, LOXL2, ACTG1, ZDHHC20, HNRNPM, RSL24D1, TUBB4B, TACC3, MARS1, RPS12, PHGDH, KIF22, RPS20, SUMO2, CTSD, H3-3A, MDM2, SARAF, SET, MYL6B, STXBP1, RPL9, MARCKSL1, PPP1R13L, AK2, TECR, CCNK, MCM6, EIF4B, UQCRQ, RPLP0, RPL35A, SLC16A3, ARL6IP1, NECAP1, TNPO1, ATP6V0A1, SYNE1, MT-ND2, PLK1, SUGP2, P4HA1, TGFBI, PRR11, IGF2BP2, PRDX6, NCOA3, CLMP, GJC1, HNRNPA2B1, SEMA4B, XPNPEP3, LRP5, IFIT3, IPO13, LOXL1, NOP2, PRPF8, CITED2, LBH, ARHGDIA, FAM3C, TPM4, PREPL, PDK1, SNRPG, RPL26, SYVN1, DEK, AMOTL1, LRRC75A, GPX4, EIF3L, PTMS, IDS, AKT3, ANP32A, FEN1, RNF141, ATF7, MMP2, SRXN1, HNRNPA1L3, RPLP1, DHCR24, KIF11, TXNIP, MT1E, RPS23, CCND1, POFUT4, RPS29, PABPC1, MSMO1, RRM1, CENPE, SMC4, DTL, N4BP2L2, TPM1, RPL27A, ANGPTL4, HNRNPUL1, ANKRD13A, NCDN, MZT2B, PTMA, NTM, HSPH1, FLNA, FAM162A, CD9, CAMK2N1, DSP, RPL37A, PNP, FERMT2, TUBA1B, GLIPR1, CCND3, SC5D, CDK4, AKAP13, PTTG1, SPRY2, PGAM1, HMGN2, HERC2, NCAPD2, DDR1, MCFD2, ALDH1A3, RBM6, CDCA3, NCSTN, CDC25B, CNN2, EMP1, ITGB4, GUSB, FZD1, AMPD2, RPL41, RALGAPB, DPY19L1, NCAPG, MCM5, PCBP1, MYBL1, TMSB4X, HIPK2, WDR37, H2AZ2, MATN2, SVIL, TENT5A, TP53INP1, LMNB1, SRPX, BRI3, FSTL1, HNRNPA3, GFPT1, PCM1, STAT1, RPL37, ELOVL1, IDH2, RPS27, ATP2B4, KITLG, MFN1, ACTA2, FBL, RPL27, ARHGAP11A, ADAMTS14, ADAMTS1, IVNS1ABP, PHLDB2, GPR161, SLC16A2, PTPRM, ACACA, TRIP12, ZMYND8, GAPDH, CCN1, PAPPA, PPIA, CCNI, GPRC5A, RASSF3, CAPN15, RAB11FIP5, ATP10D, HBEGF, HM13, DNAJB4, IGFBP5, ABHD2, CELSR1, FOXM1, AXL, ALDH7A1, S100A6, NIPAL3, EFEMP2, SCG5, HDAC9, KRT80, TXNRD1, VIM, SUN2, GGA2, MGST1, ATF4, CBS, SERPINE1, PDE5A, TPX2, DDIT4, MT-ND5, SPAG5, USP1, SRGN, MAZ, PHC3, PRSS12, PVR, SHMT2, KIF23, CARHSP1, FADS2, SELENOI, SNRPD2, NUCKS1, SEMA3A, DUSP6, RPL21, SLC2A1, SMS, ANLN, SERPINB2, OGFOD1, RPL30, RPL34, TMEM123, POLR2A, SLC44A1, ELL2, TSLIG3A, NDC1, CEMIP, SEMA3F, OSBPL3, SERPINH1, GCC2, CENPF, KRT18, RPL12, HNRNPD, DLGAP5, MME, ADAMTSL1, FAT1, FAS, ID3, FOSL1, NUSAP1, GPC1, GMPS, NFATC4, SBDS, UHRF1, FAM20C, RPS8, H2AZ1, LGALS1, ANXA11, ARMCX3, SMC3, PCBP2, RDH10, FLNC, ACADVL, ASCC3, DAB2, RCC2, PRC1, PGK1, ASNS, SPP1, VLDLR, TBC1D4, RPS17, DDX11, RRM2, NDRG1, CLCN3, KRT8, STC2, ITGA2, RPS21, PCNA, PPP1R14B, TPT1, PAPSS2, TIMP1, TMSB10, NCAPG2, BLCAP, MCM2, TNS1, LCOR, H2AX, DSEL, CENPU, KLHL4, DAAM2, SELENOT, TUBB6, FBLIM1, VASP, CCDC85B, DUT, RAPH1, TTYH3, CFLAR, RPL5, RPS25, SRSF4, PNMA2, CDCP1, ATP6V1A, TPCN1, G6PD, CDK1, CHST11, RGMB, HNRNPF, SPECC1, HMGCR, TFDP1, TGFB1I1, MBD6, PGM1, IER3, ETS1, HMGB2, ATP5F1C, DYNC2I2, HNRNPDL, HMGCS1, MT-ND4L, CIT, RBBP7, RPL23A, RPS27A, CCNA2, CDCA7L, CSPG4, DHFR, ZNFX1, CLPTM1, SRPX2, SEC23B, MEGF6, HCFC1R1, TMEM158, RPS15A, BUB1, ATP13A1, RING1, RACK1, GFRA1, FDFT1, NSD2, SREBF1, HMGA1, RRM2B, CCDC186, NCBP3, NAP1L1, CCNB2, FN1, DPYSL3, NASP, TRIOBP, SLC1A5, NUFIP2, SSR1, ATP6V1C1, LBR, NCOR1, TUBB, EIF4EBP1, RPLP2, KANK2, GYG1, TFPI2, CLSPN, SIPA1L1, GOLGA3, TMPO, S1PR3, SNRPA, TPI1, EIF3E, CLTC, WEE1, ERO1A, RPS7, NOL6, AATF, TLE5, PIK3R3, RAD21, NBEAL1, NT5DC2, RGS4, PGM3, GPNMB, TERF2IP, RPS16, TIMELESS, SCD, ARLN, MAST4, SEPTIN10, NEK7, ABCC5, MOK, TCF3, MAP2K3, MCM3, SRSF3, PMEPA1, SIX1, PFKL, H3-3B, ZMAT3, RPL10, MCM4, RANBP1, HNRNPA1, MKI67, HJURP, RPL39, HDAC2, PRPS1, MPI, RPS28, MARCKS, PHF19, LIMA1, DLG1, RGS5, ASCC2, PSIP1, OLFML2A, F2R, CDC20, ECM1, METRN, CDKN1A, ATAD2, ENC1, RPL23, NOP53, ABCF3, PLCB3, ZNF395, TOB1, EPHB2, SLC20A1, BUB1B, TMTC1, FANCI, CYLD

Column: media-1.xlsx-Table_10_MN_DEG-ens_gene
Genes (159): NEDD4L, PIP5K1A, ADAM10, VPS8, FRMD6, NFKBIZ, PI4KA, KNTC1, MYOF, CDKN1A, IDE, RAB8B, MET, FBN2, ESYT2, APAF1, ETS2, RUSC2, RPS7, NLRP1, CDCA7, KDM4C, CLDN1, RIOK3, PPP4R3A, DPY19L1, SELENOW, TNFRSF10B, RPL19, RNF19A, LAMTOR4, IGF1R, LAMC1, NPC1, ERBIN, ADAMTS6, EGR1, TPM2, ARFGEF2, SAMD8, OSBPL3, TNS3, GSDMD, JPT1, EPG5, VPS39, NT5C2, AP4E1, CDC20, CYLD, CYTH3, HERC4, MYBL1, PRKAA1, RPS14, ABHD2, XPOT, UBE2S, PGM5, DENND3, PRKD3, CXCL8, ZNF23, IGF2R, CDC50A, PLXNA2, CLTC, RSL1D1, ABHD4, TBC1D2B, CPD, HSPA4L, ZZZ3, UBASH3B, SEMA3C, STOML2, CDK17, ITGA6, MAPKBP1, ARHGEF28, PTTG1, ETS1, AGO2, GPD2, PTPRB, TRPM7, RPS9, APBB2, SLC25A15, AJUBA, SORT1, SLC19A1, FLNC, TTLL5, NEMP1, TP53INP1, MTMR10, TGFBR1, PCNX4, SNX30, ATAD2, PLCE1, OSBPL11, TNFAIP3, RPS15, FST, RPL27A, ADGRG6, USP9X, C11orf98, ATL3, ALCAM, KIAA1217, AMOTL1, APPBP2, HHIP, KIDINS220, GADD45A, CCNB1, FHIP2A, ATP9A, PPP1R15A, CDH24, ANKRD28, GPR176, TNC, SEL1L, DMBT1, BCAT1, ATP11B, CCNL1, UNG, KDM5C, BTBD2, HMBS, ZMAT3, ITGAV, ANKLE2, PHKB, RPS6KC1, CHML, ATP13A3, NOP16, NID2, ANAPC1, CCNB2, ATP5MC1, FLNB, CLASP1, AURKAIP1, MAU2, FILIP1L, HSPE1, DDI2, SLC38A2, MEF2A, PPP1R14B, USP47, DYNLL1

Column: media-1.xlsx-Table_10_MN_DEG-ext_gene
Genes (164): USP47, CDC50A, USP9X, IGF1R, HMBS, FLNB, MYOF, PRKD3, PTPRB, FBN2, PPP4R3A, ERBIN, APAF1, CDC20, C11orf98, NT5C2, AURKAIP1, KIAA1217, PRKAA1, EGR1, MYBL1, AP4E1, GPD2, ATAD2, DPY19L1, CCNB1, NPC1, SELENOW, FRMD6, GSDMD, HSPA4L, PLXNA2, VPS8, AGO2, ZMAT3, SLC38A2, TTLL5, ALCAM, ITGAV, CPD, TNC, SORT1, RUSC2, RSL1D1, ETS2, SAMD8, CLASP1, CYLD, CLTC, GADD45A, RNF19A, NOP16, CHML, OSBPL3, CCNL1, GPR176, IDE, PPP1R15A, LAMTOR4, RIOK3, KIDINS220, ADGRG6, ZNF23, TNFRSF10B, RAB8B, PUF60, TNS3, AMOTL1, ATP11B, DYNLL1, MET, ANAPC1, ABHD2, TNFAIP3, MAU2, SLC25A15, PLCE1, ATP5MC1, SNX30, NEDD4L, BTBD2, AJUBA, NFKBIZ, TBC1D2B, MTMR10, ANKLE2, TGFBR1, MAPKBP1, APBB2, TPM2, RPL19, CDK17, ETS1, EPG5, NLRP1, RPS14, ESYT2, PHKB, ABHD4, CCNB2, CDH24, PTTG1, TJP1, KDM5C, SLC19A1, FILIP1L, TP53INP1, PI4KA, UNG, PIP5K1A, BCAT1, UBE2S, IGF2R, UBASH3B, OSBPL11, HLA-A, ATP9A, ANKRD28, FST, NID2, SEMA3C, FLNC, RPS6KC1, ATP13A3, XPOT, ARHGEF28, NEMP1, DENND3, JPT1, HERC4, KNTC1, RPS9, CXCL8, PTPRK, RPS15, PGM5, APPBP2, FHIP2A, PRPF8, SEL1L, ADAM10, CLDN1, CDKN1A, RPL27A, DDI2, PCNX4, RPS7, CDCA7, ARFGEF2, ADAMTS6, DMBT1, TRPM7, ATL3, ITGA6, CYTH3, LAMC1, HSPE1, KDM4C, VPS39, STOML2, HHIP, MEF2A, PPP1R14B, ZZZ3

Column: media-1.xlsx-Table_12_Ruptured_DEG-ens_gene
Genes (97): ZNF362, DDIT3, MRPL52, CHMP1B, BHLHE40, WDFY2, UAP1, H2AC6, PMAIP1, GEM, SERPINB2, ANKRD12, ARID5B, CHIC2, MIF, HDAC9, CTH, POLR2L, EGFR, CRY1, RPL28, DPYSL3, MT2A, RPS26, IGF2BP2, IFRD1, HNRNPA0, GORAB, MRPL23, SAT1, BMAL1, ATF3, NOMO1, CCNL1, HECW2, FRMD6, SCRIB, JUN, PPP1R3C, CREB5, RCAN1, SNAPC1, RPLP1, SKIL, VASN, CHD2, LMNB2, ODR4, CNOT6, DRG1, PLEKHG3, ELL2, SCAMP3, GADD45B, RPL18A, CXCL8, NFE2L2, FOS, ABHD2, MAFF, TIPARP, NFIL3, SNAI2, NUAK2, TXNIP, DDX10, TMEM160, TNFAIP3, VGLL4, KLF10, EGR1, FILIP1L, RNF187, CTNNB1, CLDN1, KIF18A, IRAK2, TSC22D3, ATP5F1D, CSRNP1, SREK1, DESI1, NABP1, DDIT4, DHFR2, NR4A2, APPL2, MAN1A2, TSC22D1, IL6ST, SEMA7A, RAPH1, ERRFI1, ETS2, AGO1, MT1E, NR4A1

Column: media-1.xlsx-Table_12_Ruptured_DEG-ext_gene
Genes (101): SAT1, IL6ST, SEMA7A, ODR4, SREK1, MRPL52, DDX10, CHIC2, RPLP1, RNF187, ERRFI1, NFE2L2, MRPL23, GADD45B, DESI1, CTH, APPL2, NUAK2, CSRNP1, WDFY2, SKIL, TSC22D3, MT2A, CRY1, SNAI2, AGO1, CLDN1, IGF2BP2, HDAC9, DHFR2, CNOT6, VGLL4, PPP1R3C, NABP1, SNAPC1, IFRD1, PMAIP1, SCAMP3, NFIL3, RCAN1, MAFF, KIF18A, RPL18A, CXCL8, BMAL1, ETS2, FOS, HNRNPA0, EGR1, SERPINB2, EGFR, NOMO1, MIF, ATF3, DDIT4, NR4A2, H2AC6, ANKRD12, HECW2, ARID5B, TNFAIP3, PLEKHG3, ATP5F1D, UAP1, NR4A1, TMEM160, DPYSL3, MT-CO3, CCNL1, ELL2, MT-ND2, TSC22D1, VASN, DRG1, TIPARP, TXNIP, RPL28, DDIT3, FILIP1L, RAPH1, POLR2L, BHLHE40, GEM, ABHD2, HLA-A, IRAK2, GORAB, RPS26, LMNB2, KLF10, SCRIB, JUN, CREB5, FRMD6, CTNNB1, MAN1A2, ZNF362, MT1E, GNL1, CHMP1B, CHD2

Column: media-1.xlsx-Table_13_Ruptured_DEG_log2FC-ens_gene; media-1.xlsx-Table_13_Ruptured_DEG_log2FC-ext_gene
Genes (13): FILIP1L, DPYSL3, CXCL8, TSC22D1, CTH, ATF3, TNFAIP3, PPP1R3C, CREB5, BHLHE40, SNAI2, NR4A2, EGR1

Column: media-1.xlsx-Table_16_Log2FC_per_replicate-ext_gene
Genes (55): TSC22D1, ABHD4, PNRC1, BTG2, OPHN1, ACTA2, OSGIN1, PSTPIP2, GABARAPL1, TNFRSF10D, ARHGAP11A, TNFRSF10B, SESN1, SESN2, ANKH, TRIM22, G2E3, DDB2, CREB5, TNFAIP3, DDIT3, MDM2, FDXR, PIK3IP1, FILIP1L, TTN, DDIT4, HSPB8, ATF3, BHLHE40, TGFB2, EGR1, H2AC6, GADD45A, CTIF, CCNG2, MXD4, FGF2, IRAK2, HECW2, SERPINB2, TRIB3, RRM2B, STOM, CTH, PHLDA3, PTX3, MAP1A, TRIM59, TP53INP1, CDKN1A, ZMAT3, PLCXD2, LRATD2, SAT1
